Paper: PMC11137637
Source: Rummagene, which extracts columns of genes from supplementary tables. Genes are given as human symbols even where the study used another organism, and not in the table's order.

Column: jamanetwopen-e2413708-s001.pdf-5-Closest_gene_s_b
Genes (10): LIPA, SLC24A4, KCNT1, CCDC3, ME3, MTHFD1L, DOCK2, RGS6, GDAP1, PLPPR1

Column: jamanetwopen-e2413708-s001.pdf-13-Unnamed_2
Genes (34): KCNIP1, KDR, INSYN2B, RMND1, ADGRL2, FOXI1, NMU, RNPC3, SCLT1, GSX2, PDCL2, FIP1L1, C5orf58, SRD5A3, CLOCK, DOCK2, KCNMB1, OLFM3, CEP135, AMY1A, EXOC1, LCP2, AMY1C, C4orf33, JADE1, AMY1B, SLIT3, COL11A1, AMY2B, SPDL1, AMY2A, KIT, TMEM165, PDGFRA

Column: jamanetwopen-e2413708-s001.pdf-14-ULBP3
Genes (40): ERP44, RNLS, CCDC170, AKAP12, ALDOB, ESR1, MRPL50, RAET1L, ZBTB2, TEX10, IFIT5, LIPM, PPP3R2, PANK1, MTHFD1L, LIPF, INVS, BAAT, ULBP2, NR4A3, TMEFF1, ZNF189, KIF20B, RAET1G, ULBP1, DCPH1, CH25H, GRIN3A, RNF20, MSANTD3, FAS, PLPPR1, LIPJ, LIPK, LIPN, ACTA2, IFIT1, PGAP4, STX17, SLC16A12

Column: jamanetwopen-e2413708-s001.pdf-16-Unnamed_3
Genes (36): APOBEC3G, TERF2, DMC1, WWP2, ESRP2, SOX10, NQO1, DDX17, NPTXR, COG8, APOBEC3F, MAFF, PICK1, NIP7, NFAT5, NFATC3, PRMT7, JOSD1, UTP4, APOBEC3B, SYNGR1, CBX6, BAIAP2L2, MGAT3, APOBEC3D, PDPR, PLA2G15, MIEF1, GRAP2, APOBEC3C, CLEC18A, APOBEC3H, CBX7, CYB5B, CDH3, CHTF8

Column: jamanetwopen-e2413708-s001.pdf-17-RPS19BP1
Genes (22): DNAL4, TOMM22, KCNJ4, SLC16A8, SACK1F, PLA2G6, GTPBP1, POLR2F, CSNK1E, FAM227A, SUN2, ATF4, ENTHD1, TAB1, CACNA1I, RPL3, TMEM184B, APOBEC3A, RPS19BP1, KDELR3, CBY1, PDGFB
